Paper: PMC6854603
Source: Rummagene, which extracts columns of genes from supplementary tables. Genes are given as human symbols even where the study used another organism, and not in the table's order.

Column: mmr-20-06-5021.nxml--mRNA
Caption: downregulated and 215 upregulated were identified between HBV-HCC and adjacent normal tissues (Fig. 1A; **Table I**)  Differentially expressed lncRNAs, miRNAs and mRNAs between HCC and adjacent normal tissuesSymbolHAMPKCNN2CXCL14CNDP1FCN2IGFBP3RRM2STEAP3ALDH1B1ACSL4CCNE2GLS2CA2GADD45BACAA2FASACSL1THBS1ACADSBCPS1
Genes (20): CNDP1, CCNE2, THBS1, KCNN2, ACSL1, CXCL14, ACSL4, ACAA2, HAMP, RRM2, ALDH1B1, GLS2, FAS, STEAP3, FCN2, ACADSB, IGFBP3, CPS1, CA2, GADD45B
